Source: Rummagene, which extracts columns of genes from supplementary tables. Genes are given as human symbols even where the study used another organism, and not in the table's order.

Genes (7): C4A, SEMG1, PRDX2, SEMG2, CDC42, CD63, APP
Column: 41598_2020_Article_64434.nxml--Primary
Caption: 20 µg of protein per sample was mixed with equal volume of loading buffer (**1**)  List of the primary and secondary antibodies used in this studyProteinAnnexin A2CD63CDC42PRDX2SEMG1SEMG2APPC4

Paper: PMC7200760
